Paper: PMC8335352
Source: Rummagene, which extracts columns of genes from supplementary tables. Genes are given as human symbols even where the study used another organism, and not in the table's order.

Column: renamed_a51f6_ioab079.xlsx-Table_S2-Sánchez_et_al
Caption: 168 and 163 miRNAs were detected in MP and AF, respectively (Figure 2A and **Supplemental Table S1**)  Click here for additional data file
Genes (522): GNG11, IP6K2, CBL, TFAP4, GABARAPL1, PACSIN2, MYB, FOXO1, OBSCN, MBD6, POU2F1, RBL1, ATP5MF-PTCD1, TNRC6A, ARHGDIA, EIF4E2, PTPN12, PAFAH1B1, ABHD12, ABCF1, PTPRD, RRM2, RPS6, TIMM23, HK1, EIF4A1, FYN, IQGAP1, HNRNPDL, STK40, APP, PRAG1, ADNP, NFIC, SCD, ELOB, NFASC, SLC35A1, TEKT3, AP1G1, LTBP3, RAB11FIP1, MKLN1, ZNRF2, SRP68, USP14, ATP9A, SLC6A6, NBEAL1, EIF4G2, HEATR1, GABBR1, SCN5A, MBD3, MPPED2, GPX7, THAP11, AHNAK, TACC3, MCM6, SMARCD2, SPTB, MTCL3, PSME1, RRBP1, SPTBN1, PDE4DIP, HACL2, TRIO, SMARCA4, AP3B1, NCOA4, SAMD8, FGFR1, ATL2, MN1, RGSL1, ANKRD12, ELOVL4, CWF19L1, GSTP1, PPP2CB, EEF1A2, HIPK1, AJUBA, UBE2I, NEK3, PTPRR, MID2, NUFIP2, IRF2BP2, ATP2B4, BAIAP3, MAPK1IP1L, LENG8, SNX19, TM9SF3, NSD2, SLC9D1, TTC9, MMD, IST1, ZMYND8, FUCA1, CIZ1, RAP2B, G3BP1, TSC22D1, ADAMTSL2, RBBP7, HLA-A, MESD, MRPL20, ATPAF1, MTCH2, PKN2, CDC50A, GFAP, DYRK3, NCAPD2, ZNF711, USP48, CEP68, PEDS1-UBE2V1, CLDN12, HOXA9, PDP1, CHD9, DUSP16, MEF2D, IRF6, ADO, SF3B2, CHD2, TMEM33, CHTF8, NAV1, PCGF2, PRICKLE4, PMS1, PNN, ZBTB9, HIF1A, ARFGEF3, SAP30BP, SP1, VDAC1, ALDH1A3, TFIP11, MTSS2, WDR89, MSH6, SYNGR2, PURA, RHBDD3, EFHC1, NIPBL, JCAD, SMC3, CDH1, ARL6IP1, PTP4A2, INCENP, PHF13, ELAVL1, CAPRIN1, SPARC, PRKAB2, CBX5, TTC3, RAPH1, ZDHHC3, THUMPD3, HUWE1, VPS51, BBOF1, RPL11, FAT3, LDLR, PPP1R12A, BCOR, ANKRD13C, FUT1, CERS6, PPP4R3B, ZBTB44, XPO6, SMARCD1, FBXL5, MSRB3, PERP, BST2, ETNK1, RMND5A, PBX1, UGT8, SEPTIN3, LRRC59, EGR2, PHF23, WEE1, CTSZ, UGGT1, ZBED1, TUBA1B, JCHAIN, VPS37C, AP1S2, NUP58, XPO1, MIER3, AKT1, DYRK1A, BAX, LSM8, TBC1D23, DCTN5, E2F1, SPEN, DRAM1, TCAIM, WASF2, RTL10, EP300, SRP9, CCNG2, GNB1, GIGYF2, QSER1, PIGO, METTL4, ATP2A2, CASP8AP2, SLCO3A1, RNF213, TP53INP1, IGIP, TRPC4AP, SH3BGRL, CCND2, ACO1, RLF, FAM222B, AGPAT5, NR4A1, DDOST, REST, IFFO2, PITPNA, PDK3, PTP4A1, C6orf62, RCAN1, PRRC2B, IDH3A, BICC1, CD47, SMO, CHTOP, TGIF1, TMEM184C, YEATS4, AXL, ZNF395, ICE1, MIF, MAP3K1, SRRM1, UBE2Z, TMCC1, EIF4EBP2, MET, PCDH9, BRD2, SLC7A2, KIF18B, GLI1, PEX13, TUFM, NIPA1, JAK1, KPNB1, SETD5, CFL2, AGA, MIMS1, PARP1, ORAI3, ZNF644, CEP95, RABGGTB, ATG9A, BLCAP, IRF1, BBX, MMGT1, ARHGEF10L, SLC16A1, UBC, HNRNPC, NTRK2, FSTL4, RER1, SNRPB2, FBXO42, MBTPS1, ZNF791, MZT2A, DDX17, CAP1, RPL5, SGO1, SETX, PPIA, RND3, LNPEP, COPB2, AP1S1, CFL1, OTULIN, ZNF207, SCAMP3, CANX, GIT2, ZNF625, ARHGEF3, ELP1, MS4A3, TNRC6B, PTPRA, DMAC2, GSE1, ZNF267, ACKR3, DCAF12, FEZ2, YWHAQ, LPIN1, FOSL2, EGLN2, PBXIP1, EIF4A2, NDFIP2, GPBP1L1, SRSF5, ADGRB2, TMCC3, CALD1, BTN3A1, BRPF3, ACTB, DSP, PDZD8, SYDE1, TMEM70, NADSYN1, FAF2, ALDH6A1, PPARG, PRCP, CCDC47, ARFGEF2, PPP6C, ZKSCAN3, GMPS, TOR1AIP1, DLG5, HNRNPUL1, PKM, SLC2A1, SFPQ, GPRC5B, PRELID1, ASPNAT, TYMS, NUP93, ST3GAL1, HNRNPF, VEGFA, PPP3CA, PPCDC, XBP1, GANAB, NLRP1, PNMA1, LMO3, ECI2, FAM177A1, NWD1, BAZ1B, MLXIP, AZIN1, SEPTIN11, ZEB1, MAP2, EIF4G3, RAB27B, PHF1, MON2, YKT6, MED13, SOX11, CD164, SEC24C, DYNLL2, MARCHF7, DEF8, NDST1, C5orf63, SACS, TSC22D3, SOS1, TUBA1C, VCL, TENT5C, ZNF316, PCBP1, XYLT2, MAN2C1, ISY1-RAB43, GIGYF1, MANBAL, PHC3, GAN, PACS2, DBNL, PHF10, ARF3, ZNF740, ZBTB7B, EEF1D, PATL1, ANXA4, MAN2A2, COPB1, RAB29, FBXW11, SAR1A, MGMT, USP32, SERPINH1, USP36, ANLN, DGKH, PURG, RANBP10, STRN, RPS6KA3, PPIB, GXYLT1, EIF4G1, NPFFR1, FOCAD, ATP5F1A, KDM5B, CA12, ARHGAP31, NTRK3, SMAD3, DBI, POU2AF1, PLD4, ARNT2, ZNF703, PROSER1, BNC2, TPCN1, CHMP1B, PSME3, CAPNS1, SDHC, TPT1, MRPL39, ERLIN2, CDK12, TNPO2, SGIP1, SLFN13, EFNB1, CELSR2, DGKD, CNOT12, ZNF143, OTUD1, SEC24A, VTI1A, PRC1, STXBP4, PDE7A, SDCCAG8, TMEM91, TBC1D20, PLOD2, NKX2-5, LMF2, PSMD4, SPAG9, IGF2BP1, PTEN, ZNF229, MDM4, HNRNPA0, TRMT1, BMP2, CBX3, NSUN4, DDX3X, SNX7, HECTD1, SLITRK4, YTHDF1, DNAH1, PIGM, NCOA1, MXI1, CDKN1B, MICALL1, DPM1, MBNL1, TMBIM6, CKAP5, H2BC14

Column: renamed_a51f6_ioab079.xlsx-Table_S2-Unnamed_4
Caption: 168 and 163 miRNAs were detected in MP and AF, respectively (Figure 2A and **Supplemental Table S1**)  Click here for additional data file
Genes (1432): IFT52, DIPK1B, RNF2, BMI1, ZNF264, BCAT2, CXCL2, SFXN1, XRN1, STAT3, NCS1, REV3L, COIL, DPP9, ERICH1, AGO2, TM9SF2, ZMAT3, WDFY3, GARRE1, ATL2, SERBP1, ANKRD13C, MCL1, SLC7A5, YTHDF3, TSLIG3A, ZNF367, KCMF1, DPP8, TIPRL, MAVS, TXLNA, XPO4, SPRED2, VWF, CD46, SRM, CCND2, NECAP1, TNRC6B, RFK, NDUFA13, FAM241A, PPP2CB, NME4, ZNF207, TMED8, HIC2, DYNLL2, INHBA, CALM3, CLIC4, WARS1, ATP6V1G1, EPC1, ADIPOR2, MB21D2, AMOT, RNASEK, PDSS1, POMK, PHACTR2, RAPH1, AP1G1, ADAMTS1, ATP6V1A, MORF4L2, GNAI1, RNF213, B2M, MOB1A, WDR82, ZC3H12C, BRD10, TLCD5, DGCR2, RBM12B, BCOR, AGO1, HELZ, IPO8, FAM168B, DYNC1H1, FYCO1, PXYLP1, CHD1, METAP1, ALDH2, TNKS, UBAP1, ZNF107, REEP4, RAPGEF1, TXNIP, MRPS16, SALL1, HNRNPAB, RORA, KMT2D, PDE5A, CYB5R3, RAB22A, RIPK2, PPM1A, TNFSF14, PGRMC1, FBL, DHX15, RPL36, RAB21, CALM2, MID1IP1, PPIL1, GSPT1, MIER3, ZNF675, RNF4, ZNF41, OSTC, N4BP1, URI1, USP10, ADAM9, FAM53C, NELFB, PKMYT1, MED1, PSAP, TOX4, KIF21B, DUT, RAB3IP, ZC3H13, DSTYK, FDPS, ZNF721, PRDX3, SVIL, RAD21, POLL, HNRNPM, SQSTM1, SPEN, MIA3, RSF1, SLF2, LAPTM5, SLC39A9, ZC3H11A, FUS, LAPTM4A, NDUFS2, BCL7A, UBAP2L, GTF2A2, EML4, IRF2BPL, TMEM167B, IL6R, UBR3, EFR3A, ATP5MF, PARP1, KIAA0232, SPOP, CCNT1, PTPN3, BTBD7, KIF13A, HSP90AB1, NOCT, PPCS, DESI2, PUM3, TAOK2, ARF3, JARID2, RNF157, NAE1, PRKACB, ELAVL3, DSC2, DDX20, HDHD2, ACBD5, CLN6, TNPO2, ZMYM1, PTPN12, LAMB1, PTP4A2, CNEP1R1, CYB561D1, PITX1, ZBTB1, SESN3, ZNF148, DDB1, CRKL, VPS35, ARL4C, SF3B3, BCL2L12, TGOLN2, MYL6, AMOTL2, PHYHD1, ZSCAN12, SMURF1, ASTN1, SMC1A, NFAT5, ATP5F1A, KLHL15, FRS2, ZNF267, ARHGAP32, DNAJB9, MAX, ZBTB46, B4GALT5, MSANTD4, KIF14, FBXO41, LUZP1, ZBTB47, AAMP, CDH11, MPL, RRN3, ERMARD, CLOCK, CDK6, ZNF561, C12orf57, SKI, C19orf25, SNX11, TNRC6A, ACTC1, BAZ2A, PITRM1, TNFRSF1A, ELK4, UBLCP1, HNRNPU, FEM1B, KDELR2, KLHL21, SLC25A46, FZD6, NFATC2IP, TMEM245, BLTP2, HLA-DPA1, BET1, CYB5D2, DDHD1, CCDC88C, MARCKS, HSPH1, ZNF138, KLF13, BCL2L11, MIGA1, HMGA2, EPG5, DKK1, ZNF772, CD82, TMEM43, ZFAND3, RRP1B, E2F6, TMPPE, VAMP2, PER2, CDC5L, NFKBIA, GLYR1, FBXW2, SUMF2, CERS2, CENPF, CHML, PHB2, RSBN1L, H4C13, MDM4, ANKRD46, RC3H2, TRIM65, RACGAP1, TASOR, DUSP2, DCP1A, CCT6B, DOP1A, PSMD6, RTL6, TUSC2, CD274, BMP2, LAPTM4B, USP7, VAC14, RANBP9, BNIP1, SNIP1, YTHDF1, SLC2A3, C18orf21, HNRNPA2B1, BASP1, CUX1, SYNCRIP, PRKD3, ZNF620, NUCKS1, PILRB, ZBTB42, SPPL3, CDC7, PRLR, NHLRC3, HSPA9, MTF2, ANP32E, MOSPD1, TMX3, SOCS7, SKIL, PAIP2B, IRAK1, HIVEP2, MLLT3, FASTK, ZC3H3, ASF1B, SNX27, LENG8, KPNA5, R3HDM4, SYTL4, SLC48A1, ECT2, ZNF74, CHD2, MLXIPL, MON2, IPO4, NACC1, RETREG2, DAAM1, CHD4, PDIK1L, RPL27A, SLC36A1, ABLIM1, GRB2, PRR14L, DYSF, CDC6, AHCYL1, MAP3K2, COPG2, PAG1, CBX2, MVB12B, TRIM59, MARF1, JUN, ZNF678, IQGAP2, MOSPD2, PRRG1, AQP3, SOSTDC1, ARHGDIA, MSI2, RBM4, HNRNPF, RAB5A, PRKCZ, UBALD1, RAPGEFL1, NINL, CDC42SE2, WASHC4, SMCHD1, DCAF7, TAF2, TNFRSF10B, ZDHHC21, ARL6IP6, ARL6IP4, DGKE, MDM2, SECISBP2L, MAT2A, NR3C1, MEF2A, TMBIM6, PBX3, EFEMP1, HEXA, MTA2, TJP1, FBXO45, GGA3, SMARCC1, FN3K, RLIM, SETD1A, STOX2, WSB1, PPAT, TRIO, KHDC4, RRM1, MT-ND2, NCOR2, ZNF91, KDM4B, MMS22L, RBFOX2, RUBCN, SNRPB, ATXN2L, UBE2M, NMT1, SETBP1, MTMR9, YEATS2, XRCC5, RSL1D1, NUP153, PTP4A1, DIMT1, NISCH, RNF38, MYO1E, FKBP1A, MTURN, IGF2, RNF44, ZMYM2, FBXW11, DGAT1, MEF2D, AFTPH, TIMP2, SUZ12, SERTAD2, MED13, KRTAP2-3, ZNF275, ARFIP1, ARID1A, FHIP2A, PAM, COL5A1, CASZ1, GPRC5A, TNRC6C, ATM, ATP1A1, SNX2, SELENOF, CEP350, RPLP0, DIAPH1, WDR37, KLC1, ZFP36L1, MGST3, PSMF1, PDE3A, MYADM, PDS5A, CPT1C, ATP2A2, NDUFA2, SLC35A5, TAX1BP1, LOXL2, TMEM250, SPTSSA, SYNM, DAZAP2, ZNF703, REL, IFITM2, YOD1, C1orf52, POPDC1, TEX261, CDR2L, SRF, PRKAR1A, TOP2A, GOLGB1, CSDE1, SEMA4D, ESRRG, SSX2IP, RNF40, LIN28B, EIF3L, TNPO1, WDR62, NCK1, STAM, FBXO7, DUSP7, ATP6V1B2, PTGFR, NUP54, RAD23B, VHL, CCDC47, ATXN1, OCLN, MYOF, MICAL3, PABPC1, ATP6V1C1, ARHGAP21, LRRC58, NPTN, KMT5B, SMAD3, PDLIM5, SLFN11, FOXP1, FSTL3, TMEM106B, MEX3C, ZFHX3, CANX, S100A11, MAP3K9, ADAM10, STARD7, OTUB1, MDGA1, TTLL4, PPIA, GNAQ, BABAM2, WWP1, CSGALNACT1, PHTF2, MYLIP, ATP6V0A2, QNG1, CMTR2, SLC1A5, AUTS2, CBFB, ITGA2, PRSS23, SCAF4, FXR1, LCOR, SLC11A2, KAT2B, YTHDC1, POGLUT1, ANKRD40, IREB2, WWC3, NEK7, CREB5, LYN, TEAD1, PRKAR2A, TRIM71, ZMYM3, RIT1, SENP5, MED6, GIGYF1, TCF4, EIF4H, IL1R1, MAP4K4, HIPK1, SBNO1, ATP5MK, BTBD8, KDELR1, TMEM209, CENPU, CNOT1, NFKBIZ, IGF2BP3, KDM7A, SMYD1, SPOPL, PCBP1, MLLT6, FGF9, ZMYND8, NUFIP2, ARPP19, TRIB1, MIER2, PPFIA1, SCN9A, ETS1, BTBD9, TASOR2, NCKAP1, SRSF10, KLF11, SLC2A10, PIK3R3, DNAJB14, UBE2W, NUP58, VPS26A, PTPRN, SIPA1L2, CTDSP2, TFCP2, NR6A1, LSM1, HARBI1, RACK1, DGKG, H6PD, NIPA2, NCOA7, POLK, GABARAPL1, BRD2, DIPK2A, EEF2, NGRN, ALDH1A2, TSTD2, TMEM59, DUSP1, EPHA7, CPEB4, TAB2, UFC1, RAB7A, SIKE1, CITED2, LPCAT1, PLEKHA1, ING5, YBX1, BAHCC1, PMAIP1, RNMT, ADSS2, AFF4, BLCAP, MAPK9, H4C1, TJAP1, INTS14, SKP1, CRY2, EMP3, PCDHGA4, MESD, SMIM13, PRKAA1, POLR2A, LMAN1, UGCG, DUSP4, QPCT, BTRC, CCP110, CD302, KIAA1958, BRD3, TSC22D3, EIF4EBP2, KCTD2, LARP4, GSTCD, HMGB2, WDR1, APH1A, PNN, SMAD7, DSP, GATD3, TSPAN3, HIVEP1, LMBR1, KHSRP, HOXA10, DHX36, POT1, IQGAP1, SOWAHC, BRD4, RGP1, ZNF92, HERC1, NOL6, SNPH, RBM12, EMSY, PRRC2C, WDR26, GPS1, DBR1, JUNB, MAPK14, NRGN, PPP1R15B, ADAM22, PEAK1, PTGER2, CHTF18, GDI1, NRP1, MZT1, SLAIN2, AKT3, TSC22D4, SCG2, PRPF19, RPS29, TM9SF3, CEP72, HIF1AN, ZBTB18, OAZ1, THUMPD1, GNL1, PES1, BTG2, RPS6KA3, H4C3, ST6GALNAC6, FAM199X, AKAP11, ZNF711, BTF3, ZFP30, MCM5, LARP1, ENY2, TOB2, LIPA, BLOC1S1, TRAK1, TAOK1, SPINT2, CNOT4, NDUFB8, PHF13, KRT80, SON, TMEM97, TM4SF4, ELMOD2, PGR, ZNF592, SAMD4B, PITPNB, CDV3, CCDC91, NAT1, SYNE3, MAPKAPK2, WNK1, MRC2, RNF24, TBCD, ARFGEF2, CTPS1, CTBP2, RANGAP1, SAMD1, MTF1, TRIM11, STAU1, WWTR1, GPR137, ARL5B, KBTBD2, MSL2, APPL1, KIF5B, WDR76, LITAF, CD164, TXNDC12, DDIT4, DNAJC5, JMY, CPAP, SMNDC1, PARP14, TP53BP1, ADGRL2, CREBRF, ADAMTS3, ZNF100, TDP1, PHAF1, NAA15, MPP2, UTP14C, CYLD, ACVR2B, CLDND1, CNIH1, PLEC, ZNF281, MGAT4B, BHLHE40, NFIB, CAP1, DENND4C, SELENON, DNMT3B, MAFK, MTX3, LMAN2L, ALDH1A1, NOLC1, EPB41L3, DAG1, STK11, CASP2, STK4, PTEN, LIMD1, FAM135A, WDR41, SLC6A8, GLI2, CELF1, FN1, RAB14, NSMF, HOXA3, UBE2H, IFNAR1, BROX, ZRANB2, STAT6, SLC7A2, DERL1, TENT5C, NDUFAF4, CNOT6, UBA6, GHITM, TXNL1, EPS15L1, SET, ULK1, G3BP1, CEP85, SGK1, ZFP91, RCE1, TRPA1, RNF146, GATAD2A, MTO1, RBBP6, ADD3, KLHL20, MAPK1, PLXNA1, MED13L, SEC23IP, HSPA14, PM20D2, PPP1R9A, RBM3, COPZ1, RHOB, RANBP6, POGLUT3, TSLIG3B, ADPGK, NXN, MAP1A, DDX54, PTGR3, HNRNPR, SYNGAP1, FAM91A1, DMWD, EPRS1, CELF2, SACK1D, EEIG1, NSD1, ELOA, DYRK2, NBEAL2, CDH1, ACADSB, SNRPD2, ZDHHC17, ZFP62, ABHD12, UMPS, HYCC2, RBM8A, NCOA2, PFN1, SPAG7, XPO7, OGA, PAGR1, TET3, DTNA, CDK12, NR2C2, BLMH, TESPA1, VANGL2, WEE1, PSME4, CAPN15, XBP1, RREB1, FTO, PCSK1, TRRAP, USP9Y, KLHDC10, EPDR1, PRMT6, GNB2, BMS1, FAT1, MAP4, SCAMP3, TRMT5, STX3, NXF1, DLG3, MTCL3, HSPA5, SLC39A6, LRRC42, RHEB, HP1BP3, SFPQ, LMBRD2, EXPH5, ABCB9, ZNF503, APOBEC2, ACTR2, LONRF2, CHIC1, CCDC82, NUP88, HMCN1, MKRN1, ZC3H4, SEL1L, H1-0, POU2F1, ACTB, BICD2, CENPV, LRP6, AGPAT3, PTGFRN, RFC3, COQ5, MET, INSR, ERO1B, TMEM50B, BPNT2, DYRK1A, MEPCE, CCDC186, UBE2T, CTNNB1, ETFDH, MAGEB1, BAG3, H2AZ2, SH3BP5, FBXW7, HECA, S1PR1, ZNF117, MTPN, MAPK4, GTPBP2, SETD5, AIG1, USP12, ZBTB33, GCN1, CAB39, PPP1R3B, RAP2B, PIGS, ALDH1B1, TRPS1, CEP192, ANK2, PPP4R3A, TGFBR1, MKLN1, JAK2, DENND11, RRBP1, SSH1, SOX4, RAB40C, WDR47, ATP9A, KNTC1, DIP2C, ENSA, ATAD2, LARP4B, PRKACA, PKIA, SLC44A2, TFAM, KLF6, LONP2, TFAP2C, E2F3, VMA21, GREB1L, SLC9A2, BCLAF1, SMPDL3A, BTG1, BTBD3, AAK1, SLC43A3, E2F1, TBL1XR1, NACC2, TRAPPC14, URB1, LRIG2, ALYREF, RAC1, YWHAH, IGF2BP1, GALNT3, ACKR3, ATG16L2, MSL1, ELOVL5, DMXL1, PABPN1, WNT2, BAZ2B, ZNF507, YWHAG, H2BC21, EIF2S3, WDR6, EEF1D, PARP4, NCKIPSD, PAFAH1B2, NIPA1, UBE2K, NUDT5, IL21R, FGL1, EFNB2, MT-ND4, MAN1A2, EGR1, SOX17, CNOT3, RSKR, HNRNPH3, NOL11, VANGL1, USF2, ECPAS, RBMXL1, TMED7, BCL11B, NDE1, ATF7IP, CD63, SESN2, RPL26, ADIPOR1, RESF1, MOCS3, UHMK1, CDK10, ILF2, SELENOS, TNIK, LNPEP, VARS2, CLTC, ARHGAP17, ASXL2, SREBF2, GTF3C4, ASB1, MAST4, GLS, SLC4A1AP, PKM, ANXA1, TMEM70, LEMD2, CDK16, SPRED1, IRS2, TMPO, MIMS1, HELB, LMNB2, CDCA2, MRM3, HNRNPC, CSNK1D, RIC8A, LBR, DUSP3, TMEM35B, C6orf62, EIF1AX, ANKRD52, VIM, RNF149, LRP1, DTX3L, CCNA2, MGAT4A, ATG13, TRIP12, AGFG1, SLC38A2, CDK19, EIF4G1, FOXC1, SRSF11, TM7SF3, TRIM32, UBN2, ASPH, INSIG1, COPS6, RAB5B, UBE3C, SCGN, RNF139, XIAP, SPICE1, SLC52A2, ABCC5, RABGAP1, SUSD6, RGS10, CS, TOB1, EFHD2, COLEC12, ARHGEF26, DCT, NGLY1, PPP2CA, CSNK1E, PHF3, PDIA6, SASH1, RPL15, WDR11, LRIF1, LBH, DDR2, TGFBR3, TMEM41A, ZNF280B, ZSWIM8, CEP44, SLC25A28, RNF185, HUWE1, HNRNPL, PTDSS1, ARNT, PBX1, PAPSS2, PCNX1, IFITM3, SAMD8, TRIM36, TLNRD1, SUGP2, HNRNPA0, FBXO30, FTL, AGO3, UNK, JADE1, BORA, LSM11, CFAP206, RGS5, SLIT2, CAMTA2, LEF1, TNFRSF10D, PKD1, RUNX2, SLC7A11, PTPRJ, RAP2C, DICER1, EPHA4, SNX12, SRGAP1, GPX1, ZC3HC1, SEMA4C, SF1, ZNHIT6, RTN3, RAB1A, UBR4, HOXC6, RHOH, CBX1, TRAM1, CUTA, FAT3, LRPPRC, ATRAID, OS9, KRIT1, CMPK1, RASA2, PEG10, AHNAK, TP53BP2, RNF103, CHD9, VCL, HMGXB4, KBTBD8, MGAT1, TTPAL, OXSR1, DUS1L, SIRT1, ZCCHC2, OSMR, PJA2, KLB, PRKAG1, KIFBP, MYC, ASH1L, XPO1, TMED10, GNG5, NADK, PIKFYVE, NR4A1, TSC22D2, RBPJ, FKBP10, IBA57, SLC25A3, PTP4A3, PLEKHA3, PPIF, JCAD, RNF7, DLG5, CDC50B, CUTC, BDP1, HIPK2, SEC24A, UBXN2B, C1orf116, KLF3, SRRM2, DBNL, MACC1, RUNX1, SLC7A1, ACTN3, RPAIN, NOL4L, USP16, CAMTA1, ARHGAP10, ZNF714, ETNK1, PTPN1, TAPBP, TRIAP1, ATP11A, ATF3, HECTD4, PALD1, IL1RAPL1, IGF1R, PLAGL2, ALG9, NHLRC2, H2AX, RABEP1, SERPINE1, TOM1L1, RAB11FIP2, MAL2, ADM, RIMOC1, GPCPD1, HEATR1, HSPB1, UBXN7, HNRNPDL, ANKRA2, JUP, BABAM1, GPRIN3, XPR1, WDTC1, CRTC3, LATS2, SPATA13, UBL3, AKAP13, CDK5R1, ITGAV, IQCB1, GTF2F1, SERPINE2, DHX9, ZNF532, CA12, SLCO5A1, ZMYND11, BZW2, RTN4, NEFL, ITPR1, DPY19L3, FOXA1, TNKS2, PSME3IP1, RING1, ARHGAP5, SLC2A4RG, DCAF12, NSUN2, SOCS4, SIK1, PHLDB2, IGF2R, MEGF9, CALM1, RAB11A, FOXP2, GTF2A1, CBX5, PHC3, DMPK, ZNF566, ERGIC1, ANP32B, ZNF292, SQLE, ATXN1L, METTL9, HFE, STAT1, ATXN7L1, CBX6, NUP160, FAM171B, EMC10, DAZAP1, ZNF57, TOMM20, USP22, ACVR1, ATP6V0E1, CXCL3, FHIP1B, ACYP1, PIAS4, DIPK1A, MTDH, PAPOLA, PLP2, TRIM24, SLC25A24, SHTN1, PRKX, ZCCHC3, MPI, USP33, SFT2D2, NONO, LATS1, GDI2, FEM1C, RALGPS2, GPAT4, OLFM1, TM9SF1, TSR1, RRAGA, C1orf216, HOXA5, MANF

Column: renamed_a51f6_ioab079.xlsx-Table_S7-Sánchez_et_al
Caption: 168 and 163 miRNAs were detected in MP and AF, respectively (Figure 2A and **Supplemental Table S1**)  Click here for additional data file
Genes (32): CTSZ, FUCA1, ZNF644, GIGYF1, ANXA4, EFNB1, ALDH1A3, ARHGAP31, CCNG2, NIPBL, GANAB, LENG8, FYN, SPARC, EIF4A2, CDH1, TRIO, PPIB, SERPINH1, ZNF703, MTSS2, CFL1, SPTBN1, XPO1, NTRK2, IQGAP1, TUBA1B, GLI1, LDLR, RPL5, SCD, MBTPS1

Column: renamed_a51f6_ioab079.xlsx-Table_S7-Unnamed_7
Caption: 168 and 163 miRNAs were detected in MP and AF, respectively (Figure 2A and **Supplemental Table S1**)  Click here for additional data file
Genes (83): PSAP, SLC2A3, RTN3, CELF2, PDIA6, KAT2B, PAG1, IGF2, HIPK2, TNRC6C, TRIO, CALM3, KIF14, SALL1, MRC2, FKBP10, LENG8, GNAQ, RESF1, ZNF703, HNRNPA2B1, SREBF2, SGK1, ZNF292, DTNA, HOXC6, OLFM1, IQGAP2, SQLE, VIM, XPO1, SERPINE2, GTF2F1, ZRANB2, MANF, GIGYF1, PKD1, SLC39A6, MYADM, HNRNPU, MGAT4A, RPL26, KDELR2, ITGAV, CSGALNACT1, SPINT2, INSIG1, TMED7, MAPK14, CDH11, TSPAN3, LOXL2, DAG1, ASPH, FBXO30, H2BC21, TMED10, PKIA, CD82, ALDH1A1, CDH1, EEIG1, DKK1, PAPSS2, LITAF, SASH1, IQGAP1, FSTL3, ADAMTS1, HSPA5, CD46, LRP1, SET, SRGAP1, ADPGK, SCN9A, CCP110, EIF2S3, EMC10, EFHD2, JARID2, FAT1, BCL11B

Column: renamed_a51f6_ioab079.xlsx-Table_S8-Sánchez_et_al
Caption: 168 and 163 miRNAs were detected in MP and AF, respectively (Figure 2A and **Supplemental Table S1**)  Click here for additional data file
Genes (648): TIPARP, ARID2, ELN, HYAL2, CATSPERG, ZNF292, TCEA3, TSPAN3, PLCG2, FARP1, SPARC, UCHL1, SUMF1, STXBP1, H1-4, CELF2, HMGCS1, PARVB, CRELD2, EYA1, SCARA3, ITGA3, BCL2L2, SERPINB2, CDH1, SERPINH1, APLP2, CYFIP2, DAAM2, LGALS3BP, PLEKHF2, SMOC1, GFI1B, SHROOM2, MYO6, HAS3, NEK6, CLMN, ARRDC3, MT-ND3, NCAM1, POSTN, SLC37A2, PEG3, IGSF10, LAMC3, MTSS2, AMPH, ABCC4, KIAA1217, LRP1, SFRP1, FREM1, LDHA, ALDH1A1, RARRES2, PAG1, FGD6, VWA5B1, FSTL1, ENO1, F5, ZRANB2, SND1, PPP1R1B, GADD45G, HOXD4, DPYSL3, NOTCH1, LAMA2, GNAS, ATP2C1, HNRNPU, CACNA2D1, OSR2, ODF2L, DKK1, LMNA, HAND2, CMAS, LGMN, NXF3, COL4A6, ANGPTL1, BACE1, TUSC3, MPZL2, TGFB2, CDH23, SLC41A2, ANKRD50, RPA3, MYADM, LRRC7, TMC6, FBXO30, FNDC3B, NSUN3, LITAF, FYN, CD99, TRIM64, HSP90B1, PAPSS2, SLC2A3, SLC20A2, STT3A, MMP2, IGSF21, SPTBN1, ITGB1, HTRA1, STIP1, FLG2, KIFC3, PXK, AKAP12, PEA15, NRIP1, PLXNC1, TSPYL2, FLVCR2, MGAT3, ADAMTS6, PDIA3, EFCAB12, DPYSL2, RCN1, PARP8, TMED7, PPIB, SERPINA5, CYP1B1, FADS1, KIF14, NOL8, HPD, CHPF, DHRS3, ADAMTS2, SLC27A6, CKAP4, IGF2, ADAMTS1, TNC, NIPBL, PEBP1, TMEM165, JARID2, PKIA, TNFRSF11B, ITGB5, PHLDA1, CTSV, CSGALNACT1, CELSR1, SCUBE1, SPATS2L, FAT1, SPSB1, EPHA3, SPRY1, PDYN, ABCG2, OLFML2B, ROR1, ID2, RASGEF1B, PHGDH, TMED4, GPC4, CCER1, SAMD11, RAI14, SCD, P4HA2, ITM2C, TENM1, RNF168, PTPRZ1, MBTPS1, NCSTN, SNAPC4, TMED3, AFF1, TOX, NCEH1, EMC10, SLC28A3, COL21A1, DDAH1, EFHD2, MFAP3L, EDIL3, TIMP3, PRELP, SLC24A1, CAMK1D, TXNDC5, PGM1, ATP6AP2, SH3GL3, ARHGAP31, TRPM3, TOR3A, UNC80, MYH2, NETO2, CHST14, MAGEE2, OSBPL9, WWC2, LZTS1, NUDT4, KDM3A, FAT2, SMARCA2, GNPTAB, PLOD1, GARIN1B, PLEKHB1, NKX3-1, RNASE1, DDX6, SLC22A3, PRDX4, ERBB3, OLFML3, FABP7, RYR2, PDIA4, GIMAP8, MGAT4A, CRABP2, HSD17B3, SPOCK1, ZNF703, DAG1, CLU, SOX9, CRTAC1, SYT7, RPS6KA5, LHFPL2, NUMA1, ETAA1, KLHL23, RBP4, CAB39L, CNPY2, FXYD6, MANF, BCL11B, RERE, NAALAD2, LRFN5, CALM3, TXLNG, DMXL2, SCEL, ATN1, CD82, KCTD1, ERBB4, ARL4A, FRMD4A, LGALS1, KCNF1, SEMA6A, TMEM114, LOXL2, FMNL2, ADAM8, LRFN2, FIGN, GALNT2, FGFRL1, MAPK14, CHD7, ANK3, PROS1, ALDH5A1, GBP4, MINK1, PDE1C, GLCCI1, MEST, ITGAV, ADARB1, GNAQ, CSTF2T, GSN, CREBZF, CEP250, ARHGEF10, DDX53, NTN4, MANBA, GLG1, BACH1, COL9A1, PRSS22, HPCAL1, TLCD4, IQGAP1, RAB17, WDR87, P4HA1, VIM, DTNA, MON1B, HIPK2, KAT2B, PDIA6, PSAP, MTUS1, RPS15A, CA3, PLEKHH2, NKD1, RBM47, HSPA5, LRRCC1, SLC39A6, PGK1, PAPPA, SPRY4, ANKRD6, TRIB2, RPL5, RND2, CYP51A1, CCT8, DDX3Y, SPECC1L, COL4A2, FOXS1, COL14A1, LRPAP1, LRP8, COLGALT1, RET, GIGYF1, SPINT2, PRKCE, UTY, ALDH18A1, SEMA6D, NTRK2, ARSL, SH3TC2, EDNRA, LINGO1, PTCH1, FUCA1, SH3KBP1, ABHD2, SREBF2, ARHGEF28, SEC24D, DCHS2, VPS13C, GHR, RNPC3, APOD, PRAMEF12, CROCC, RPN2, SLC43A2, MZB1, BSG, TRANK1, KHDRBS2, CDH3, GLI1, KMO, ANGPT2, SEC31A, SCN11A, MRC2, DLK1, EIF2S3, APLP1, PNMT, PLCE1, KDM6A, CD9, ACSM2B, PPP1CB, SYT15, RPS23, USP43, PCYOX1L, COL4A3, NHS, ELOVL1, COL27A1, SRY, CECR2, ABCD3, FAM216B, USP28, MPP7, CADM1, TNRC6C, MYO5A, PLA2G7, DAPK1, CNTNAP2, MYT1, RBM33, LRRN1, INPP5F, EPHX2, SSR1, ABAT, NEFM, PCDH10, COLGALT2, EPS8, ZRSR2, STK38L, PLEKHH1, RIMS1, CAPN2, BAIAP2L1, MFGE8, EHD3, TNNI1, CDK2AP1, BCL6, EMC1, SBF1, ASPH, HMGB3, SKAP1, DACH1, MT-ND4L, LPL, ARC, ACE2, LDLR, KCNS2, ID3, DHX57, FOXL2, ZNF644, COL11A2, USP9X, SRGAP1, TMED10, TRIO, SLC9A1, CPE, ETV5, NOTCH3, TNFAIP2, KDELR2, CRLF1, HOXC5, TMEM98, GSR, CD40, MFAP4, MOGS, ADPGK, UNC5D, RTN3, GRHL3, EXT2, DHCR7, TLR3, MYH6, SLC38A10, ANKRD10, FDFT1, SERPINE2, MYLK, IDH1, CPD, GIMAP4, INSIG1, COL4A4, SASH1, CEBPD, JPH1, ENPP2, CCNG2, RAPGEF5, CCDC137, SALL1, ABI3BP, GLT8D1, VCAM1, CNIH3, IRS1, DNAJC10, EEIG1, GABRB1, MOXD1, RESF1, SPECC1, GLB1, IQGAP2, PLAC1, ELL2, AQP1, CCP110, GANAB, ZP2, NLRP3, ATP6AP1, POGLUT2, MSMO1, TMED9, NEFH, ATP1B1, EFR3B, SLC1A3, HSPG2, FASN, NEDD9, HNRNPA2B1, IGFBP2, TCF7, PLB1, CFL1, DLG2, EFNB1, ACIN1, FKBP9, SLIT3, SDE2, XPO1, BCAT1, ERRFI1, SLC44A3, COL18A1, CREB3, C1QTNF3, CHSY1, RPL26, ITPRIPL1, CROT, SLC30A2, ALDH1A3, CUEDC2, TTC14, AGAP2, PRKCA, IDS, CCDC3, GLDC, ARGLU1, FKBP10, KITLG, IGFBP7, PI3, SQLE, HNRNPA1, SSTR1, CADM4, TBC1D1, RSPO1, GTF2F1, NFE2L3, CYP19A1, EIF4A2, MAPRE3, GDPD5, SGK1, TALDO1, ATP8A2, FRZB, GALNT16, CYP2U1, CGN, DMD, SUSD3, SCRN3, CTSZ, LYPLA1, OLFM1, PKD1, TMEM59L, MMP14, JAK3, DGKK, GRIK2, PDGFC, LTF, MAD2L1, TAF1D, RPL9, DNAJC21, THBS3, LENG8, SNED1, TUBA1B, DNMBP, AGRN, CPT1A, ITGA6, PAPSS1, COL4A5, GALNT5, FGF13, CD46, ANXA4, GAS7, HPGD, ENC1, HPRT1, SYCP1, DKK3, IDI1, PPP2R2B, H2BC21, WDR74, NLK, DMRT1, HSD17B10, HGF, FSTL3, JAM3, G3BP2, ZFP36L2, CLK1, PNISR, CDH11, PCDH1, GRIA1, ZNF638, HOXC6, SPTAN1, TRIM8, PARK7, PTPN14, P4HB, CNP, SET, IGFBP5, WWP2, CUL4B, NRK, KANK4, TUBB2B, FADS2

Column: renamed_a51f6_ioab079.xlsx-Table_S8-Unnamed_7
Caption: 168 and 163 miRNAs were detected in MP and AF, respectively (Figure 2A and **Supplemental Table S1**)  Click here for additional data file
Genes (222): SDE2, ARL4A, MTUS1, DAPK1, NTN4, KHDRBS2, RNPC3, TNRC6C, TIPARP, PTPN14, SLC22A3, RTN3, RBM33, ELOVL1, GNPTAB, SCARA3, FADS1, PKIA, GALNT5, ACIN1, BACH1, IGSF10, RPS6KA5, PAPSS1, ITGA6, MYH6, MSMO1, PDIA4, AMPH, KLHL23, PSAP, ARRDC3, SPTBN1, SET, SALL1, FSTL1, PPP1CB, SCD, CELF2, MFAP3L, FRMD4A, PAPPA, PXK, SUMF1, TNNI1, MBTPS1, OPRK1, KDELR2, PDIA3, CADM1, POSTN, AFF1, APLP2, FIGN, HNRNPA2B1, DDX3Y, NTRK2, DKK1, SPRY4, SPECC1L, SLC39A6, RBM47, MOXD1, SREBF2, TLCD4, CNTNAP2, MANBA, ASPH, GLCCI1, ERRFI1, MAN1C1, NIPBL, SMOC1, SEMA6D, SLC2A3, FYN, PPIB, ADARB1, HMGB3, ATP1B1, IRS1, CEBPD, PAPSS2, SLC1A3, DDAH1, LAMA2, JARID2, RYR2, IQGAP2, BCL2L2, VPS13C, LPL, LITAF, H2BC21, CDH1, CDK2AP1, ABCD3, NETO2, STXBP1, ANK3, SLC20A2, PHLDA1, ANKRD50, CTSZ, SERPINE2, IGFBP5, SASH1, TRIM8, RAI14, SEMA6A, LRPAP1, EFHD2, DMRT2, CSTF2T, CCP110, EPS8, ARHGEF10, CCDC137, CYP2U1, FGFRL1, PI3, CSGALNACT1, BCAT1, DPYSL2, ANXA4, BCL11B, COLGALT1, DNAJC10, EHD3, TMEM165, FDFT1, CCNG2, PNISR, ENO1, NUDT4, IDH1, MAPRE3, DKK3, TRIB2, ZNF292, HSP90B1, PKD1, GNAS, DLG2, SGK1, STIP1, ABHD2, MYO5A, DNAJC21, CKAP4, DMD, OSBPL9, CD46, TMED7, DDX6, ADAMTS1, ITGAV, JPH1, ENPP2, LENG8, OLFM1, NCEH1, NLK, ZNF644, KDM3A, IDI1, SSR1, CAPN2, BCL6, HMGCS1, ANKRD10, ABAT, USP9X, FBXO30, TUBB2B, MTSS2, ATP6AP2, FASN, INSIG1, DHRS3, DAG1, EEIG1, ELL2, IQGAP1, MT-ND4L, LHFPL2, MON1B, RPS23, ZNF703, TMED10, TIMP3, PLEKHH1, COL4A2, USP28, MT-ND3, ADAMTS6, WWC2, CROT, HNRNPU, NEFH, KIF14, MPZL2, SEC31A, LDLR, GIGYF1, LINGO1, SPECC1, MINK1, NOL8, INPP5F, FNDC3B, KAT2B, CREBZF, NEK6, HSPA5, CHPF, LRP1, STK38L, GAS7, ITM2C, SRGAP1, EIF4A2
